Paper: PMC3789056
Gene lists read by software from the paper's tables and supplementary files (Rummagene). Names were converted to human gene symbols, whatever the organism studied; row order is not kept.

Column: ol-06-02-0393.pdf-1-Gene_symbol
Genes (11): SAA1, CXCL10, CARS2, RHEBL1, ACSL5, STK36, ANKRD33B, DHX58, SEMA7A, ANKRD2, IFI27
